Paper: PMC4111231
Gene lists read by software from the paper's tables and supplementary files (Rummagene). Names were converted to human gene symbols, whatever the organism studied; row order is not kept.

Column: v1.xml-Table_I-Genes
Genes (5): ADAMTS5 GAPDH TNFRSF11A TNFRSF11B TNFSF11
